Paper: PMC5323149
Source: Rummagene, which extracts columns of genes from supplementary tables. Genes are given as human symbols even where the study used another organism, and not in the table's order.

Column: oncotarget-07-65208-s004.xlsx-SupplementaryTable5-Unnamed_3
Caption: Ltd, Guangzhou China., targeting 168 genes and spanning 160 K of Human genomic regions. (**Supplementary Table S5**)
Genes (167): ACER2, ADAMTS12, ADAMTS16, ADAMTS20, AK5, AKR1B10, AKT1, ALK, AMOT, ANKRD30A, APC, ARID1A, ASTN1, ATP10B, BRAF, BRCA1, BRCA2, BRINP3, BTRC, CACNA1E, CBL, CCND1, CD5L, CDH18, CDK4, CDK6, CDKN2A, CHEK1, CHEK2, CNGB3, CNOT4, CNTN5, CNTNAP5, COASY, COL19A1, COL25A1, COL5A2, CSMD1, CSMD3, CTNNA2, CTNNB1, CYP2C19, CYP2D6, CYP3A4, DHX9, DPP10, DPYD, EGFR, EIF3E, EPB41L4B, ERBB2, ERBB3, EXOC5, EYA4, F9, FAM135B, FBN2, FGF19, FGF3, FGF4, FGFR1, FGFR3, FLT3, GALNT13, GATA3, GFRAL, GKN2, GRIA3, GUCY1A1, HCN1, HGF, HRAS, IDH1, IDH2, IL1RAPL1, ITM2A, JAK1, KDM5A, KEAP1, KIT, KLHL1, KMT2C, KRAS, KRTAP5-5, LRP1B, LRRC2, LRRC7, LTBP1, MAP2K1, MDGA2, MET, MRPL1, MSH6, MTOR, MYC, MYH2, NAV3, NFE2L2, NLRP4, NOTCH1, NOTCH2, NOTCH4, NRAS, NRXN1, NTM, NTRK1, OBP2A, OCA2, OR2T4, OR4A15, OR4C6, OR5L2, OR6F1, PDE1C, PDE4DIP, PIK3CA, PIK3R1, POLDIP2, POLR3B, POM121L12, POTEG, PPP2R1A, PRKDC, PRSS1, PSG2, PSG5, PTEN, PYHIN1, RAD50, RB1, REG1B, RET, RNF43, ROS1, RYR2, SAGE1, SCN7A, SETD2, SI, SLC26A3, SLC4A10, SLC5A1, SLC6A5, SMAD4, SNTG1, SORCS3, SOX2, SPOP, SPTA1, STK11, TBX15, TERT, TGFBR2, THSD7A, TIMD4, TMEM132D, TNN, TNR, TP53, TPTE, TRIM58, TRIML1, TRPC5, U2AF1, UGT1A1, UNC5D, VPS13A
